Paper: PMC2719616
Gene lists read by software from the paper's tables and supplementary files (Rummagene). Names were converted to human gene symbols, whatever the organism studied; row order is not kept.

Column: 1756-9966-28-103.nxml--Gene_name
Caption: reviewed the full text of literature, twenty-three lung adenocarcinoma-related genes were selected. Then, Table **2**  Genes as prior biological knowledgeCXCL1IL-18AKAP12KLF6AXLMMP-12PKP3CYP2A13
Genes (8): AKAP12, AXL, CXCL1, CYP2A13, IL18, KLF6, MMP12, PKP3
